Gene lists read by software from the paper's tables and supplementary files (Rummagene). Names were converted to human gene symbols, whatever the organism studied; row order is not kept.

Genes (18): ACTA1 ALDH1A1 AREG B3GLCT C3 CFB CLDN1 EPHB6 GPM6A KRT18 KRT19 MET MNDA MSLN RGS18 SNAI2 TCEAL2 UPK1B
Column: fcvm-11-1400643.nxml-Table_1-Up

Paper: PMC11361948
